Paper: PMC11725160
Gene lists read by software from the paper's tables and supplementary files (Rummagene). Names were converted to human gene symbols, whatever the organism studied; row order is not kept.

Column: mmc7.docx-0-CO_1
Genes (44): ABCD2, ABCE1, ACLY, ACOT7, ACTB, ACTN4, ADH5, AIFM1, AIMP1, ALDH2, ANXA2, AP2A2, APEX1, API5, ARCN1, ARF1, ARL3, ATP5PO, BTF3, CALM1, CALR, CALU, CAND1, CAP1, CAPZB, CBR1, CBX3, CDC42, CLIC1, CMC1, CNDP2, CNPY2, COPB1, COPG1, CRKL, DCTN2, DDAH1, DDX17, DDX5, DENR, DHX15, DHX9, DLD, PRMT1

Column: mmc7.docx-1-DNJA1
Genes (53): DNM1L, DPY30, EEF1A1, EEF1D, EEF1G, EEF2, EIF1B, EIF3A, EIF3B, EIF3C, EIF3D, EIF3E, EIF3F, EIF3G, EIF3L, EIF3M, ELOB, ERH, ERP29, ETFB, FAS, FEN1, FHL1, FKBP2, FKBP4, FLNA, FUBP1, FUS, G3BP1, GANAB, GLOD4, GLRX3, GRB2, HADHA, HAT1, HDAC1, HDGF, HINT1, HK1, HMGB1, HMGB3, HNRNPC, HNRNPD, HNRNPK, HNRNPL, HNRNPM, HNRNPU, HPRT1, HSD17B10, HSPA9, HYPK, KHSRP, TUFM

Column: mmc7.docx-2-IDH3A
Genes (47): ALDH18A1, ILF2, ILF3, IMPA1, IPO5, IPO7, KPNB1, KRT8, LDHA, LDHB, LMNA, LMNB1, LSM2, LSM8, MAT2B, MATR3, MCM2, MCM3, MCM4, MCM5, MCM6, MCM7, MEA1, MIF, MTAP, MTCH2, MYDGF, MYH10, MYH9, MYL6, NACA, NASP, NME1, NME2, NONO, NPM1, NSF, NUDC, NUP43, OAT, OLA1, OTUB1, PA2G4, PABPC1, PARK7, PARP1, PYCR2

Column: mmc7.docx-3-PCBP1
Genes (47): P4HB, PCBP2, PCNA, PDCD5, PDIA3, PDIA4, PDIA6, PEBP1, PGAM1, PGK1, PGM1, PGM2, PHB1, PHB2, PIN1, PPIB, PPP1CA, PPP2R1A, PRDX3, PRKDC, PRPF19, PRPS1, PSMD2, PSMD3, PSMD4, PSMD6, PSMD7, PSME3, PSPC1, PTBP1, PTMA, PUF60, RAB1A, RAB5C, RAB7A, RAC1, RACK1, RAN, RAP1B, RBBP4, RBBP7, RBM8A, RCN1, RHOA, RPL14, UQCRC1, VBP1

Column: mmc7.docx-6-ARL3
Genes (56): ACOT7, ATP5PO, BTF3, CALM1, CALR, CALU, CAND1, CAP1, CAPZB, CBR1, CBX1, CBX3, CDC37, CDC42, CLIC1, CNBP, CNPY2, COPB1, COPG1, CPSF6, CRKL, DDAH1, DDX17, DDX21, DDX5, DHX15, DHX9, DLD, DNM1L, DPY30, DRG1, EEF1A1, EEF1D, EEF1G, EEF2, EIF1B, EIF3A, EIF3B, EIF3C, EIF3D, EIF3E, EIF3F, EIF3G, EIF3M, ELAVL1, ELOB, ERH, ERP29, ETFB, EWSR1, FAS, FEN1, FHL1, FKBP4, FLNA, TUFM

Column: mmc7.docx-8-M2OM
Genes (56): ALDH18A1, MATR3, MCM2, MCM3, MCM4, MCM5, MCM6, MCM7, MEA1, MIF, MYDGF, MYH10, MYH9, MYL6, NACA, NASP, NME1, NME2, NONO, NOP56, NPM1, NSF, NUCB1, NUDC, NUP43, OAT, OLA1, P4HB, PA2G4, PABPC1, PARK7, PARP1, PCBP1, PCBP2, PCNA, PDCD5, PDCD6, PDIA3, PDIA4, PDIA6, PEA15, PEBP1, PGAM1, PGK1, PGM1, PHB1, PHB2, PPIB, PPP2R1A, PRDX3, PRDX5, PRPF19, PRPS1, PYCR2, SCP2, VBP1

Column: mmc7.docx-11-TPM3
Genes (46): ABCD2, ABCE1, ACLY, ACOT7, ACTB, ACTN4, AIFM1, AIMP1, ANXA2, ANXA6, AP1B1, AP2A2, APEX1, API5, ATP5PO, BTF3, CALR, CALU, CAND1, CAPZB, CBR1, CBX3, CBX5, CDC37, CDC42, CHD4, CKAP4, CLIC1, CSE1L, PRMT1, STUB1, TRAP1, TXNRD1, U2AF2, UBA1, UBE2M, UBE2N, UBE2O, UCHL1, UFC1, VCL, VDAC1, VDAC2, VDAC3, VPS35, XPO1

Column: mmc7.docx-12-COF1
Genes (51): ARCN1, COPB1, COPG1, CPSF6, DCTN2, DDX17, DDX21, DDX3X, DDX5, DDX6, DHX15, DHX9, DLD, DNM1L, DRG1, EEF1A1, EEF1G, EEF2, EIF3A, EIF3B, EIF3C, EIF3D, EIF3E, EIF3F, EIF3G, EIF3M, ELAVL1, EWSR1, FAS, FEN1, FKBP4, FLNA, FUBP1, FUS, G3BP1, GANAB, GCN1, GLOD4, H2AZ2, HMGB1, HMGN2, HNRNPC, HNRNPD, HNRNPK, HNRNPL, HNRNPM, HNRNPU, HPRT1, HSPA9, KHSRP, TUFM

Column: mmc7.docx-13-HS71L
Genes (46): ALDH18A1, HK1, IDH3A, ILF2, ILF3, IPO5, IPO7, KPNB1, KRT8, LDHA, LDHB, LMNA, LMNB1, MATR3, MCM2, MCM3, MCM4, MCM5, MCM6, MCM7, MIF, MTCH2, MYH10, MYH9, MYL6, NACA, NASP, NME2, NONO, NOP56, NPM1, NSF, NUDC, OAT, OLA1, OTUB1, P4HB, PA2G4, PABPC1, PARK7, PARP1, PCBP1, PCBP2, PCNA, PDIA3, PYCR2

Column: mmc7.docx-17-CALR
Genes (52): ARCN1, CALU, CAND1, CAP1, CAPZB, CBR1, CBX3, CDC37, CDC42, CHD4, CLIC1, COPB1, COPG1, CPSF6, CRKL, CSN3, CUTA, DCTN2, DDB1, DDX1, DDX17, DDX21, DDX5, DHX15, DHX9, DLD, DNM1L, DPY30, EEF1A1, EEF1G, EEF2, EIF3A, EIF3B, EIF3C, EIF3D, EIF3E, EIF3F, EIF3L, ELAVL1, ERH, EWSR1, FAS, FEN1, FHL1, FKBP4, FLNA, FUBP1, FUS, G3BP1, GANAB, KHSRP, TUFM

Column: mmc7.docx-19-MOES
Genes (59): ALDH18A1, CCN6, MTCH2, MYH10, MYH9, MYL6, NACA, NASP, NME1, NME2, NONO, NPM1, NSF, NUDC, OAT, OLA1, OTUB1, P4HB, PA2G4, PABPC1, PARK7, PARP1, PCBP1, PCBP2, PCNA, PDCD5, PDIA3, PDIA4, PDIA6, PFDN2, PGAM1, PGK1, PGM1, PHB1, PHB2, PPIB, PPM1G, PPP1CA, PPP1CB, PPP2R1A, PRDX3, PRDX5, PRDX6, PRPF19, PRPS1, PSMD2, PSMD3, PSMD4, PSMD7, PSME3, PSPC1, PTBP1, PTMA, PUF60, PURA, PYCR2, RAB14, UQCRC1, VBP1

Column: mmc7.docx-22-UCHL3
Genes (6): CSE1L, VCL, VDAC1, VDAC2, VDAC3, XPO1

Column: mmc8.docx-0-MPP_vs_CO
Genes (24): ABCE1, ADH5, ALDH2, ANXA6, AP1B1, ARCN1, CBX1, CDC37, CMC1, CNBP, CNDP2, CPSF6, DCTN2, DDX21, DENR, DRG1, EIF3L, ELAVL1, EWSR1, FKBP2, GLRX3, H2AZ2, HADHA, HAT1

Column: mmc8.docx-1-HCD2
Genes (28): HDAC1, HDGF, HINT1, HK1, HMGB2, HMGB3, HMGN2, HNRNPF, MAT2B, MTAP, MTCH2, NOP56, NUCB1, OTUB1, PDCD6, PEA15, PGM2, PIN1, PPP1CA, PRDX5, PRKDC, PSMD1, PSMD3, PSMD6, RBMX, RCN1, RPL14, SCP2

Column: mmc8.docx-4-UFC1
Genes (35): ADH5, ALDH2, ANXA6, AP1B1, ARF1, ARL3, CALM1, CAP1, CBX5, CDC37, CHD4, CKAP4, CMC1, CNDP2, CNPY2, CPSF6, CRKL, DDAH1, DDX21, DDX3X, DDX6, DENR, DPY30, DRG1, EEF1D, EIF1B, EIF3L, ELAVL1, ELOB, ERH, ERP29, ETFB, HADHA, STUB1, VCL

Column: mmc8.docx-5-EWS
Genes (28): FHL1, FKBP2, GCN1, GLRX3, GRB2, H2AZ2, HAT1, HDAC1, HDGF, HINT1, HMGB3, HMGN2, HSD17B10, HYPK, IMPA1, LSM2, LSM8, MAT2B, MEA1, MTAP, MYDGF, NME1, NOP56, NUP43, PDCD5, PEBP1, PFDN2, PGM2

Column: mmc8.docx-9-UBQL1
Genes (33): ALDH2, ANXA6, AP1B1, ARL3, BCAP31, C1QBP, CDC37, CHD4, CMC1, CNDP2, CNPY2, CPSF6, CSN3, CUTA, DDAH1, DDB1, DDX1, DDX21, DENR, EEF1D, EIF1B, EIF3G, EIF3M, ELAVL1, ELOB, ERP29, ETFB, EWSR1, FKBP2, GLRX3, GRB2, HADHA, VCL

Column: mmc8.docx-10-GUAA
Genes (26): CCN6, H2AZ2, HDAC1, HDGF, HINT1, HMGB2, HMGB3, HUWE1, IMPA1, LSM8, MAT2B, MEA1, MTAP, MYDGF, NUP43, PEBP1, PFDN2, PGM2, PIN1, PPM1G, PPP1CB, PRDX5, PRDX6, PRKDC, PSMD6, PURA

Column: mmc8.docx-13-SEPT7
Genes (6): SKP1, SND1, SRSF7, TBCA, TLN1, TXNRD1
